Paper: PMC10296330
Gene lists read by software from the paper's tables and supplementary files (Rummagene). Names were converted to human gene symbols, whatever the organism studied; row order is not kept.

Column: biomedicines-11-01650.pdf-0-Gene_Symbol
Genes (34): ADAM7, AK7, C6, CYP1A1, DUSP10, EGR1, EGR3, F3, FOXR1, GEM, GPC3, IER3, IER5L, JUNB, KDM6B, LMCD1, LYZ, MAP3K8, MSC, MYOC, NFATC2, NFKB1, NFKBIA, NFKBIZ, NR4A2, SELE, SERPINB2, SLCO5A1, SORCS3, SUSD4, TGM7, TNFAIP3, VCAM1, VEGFA
